Paper: PMC12268872
Gene lists read by software from the paper's tables and supplementary files (Rummagene). Names were converted to human gene symbols, whatever the organism studied; row order is not kept.

Column: tcr-14-06-3611.nxml-Table_1-Gene
Genes (9): RAC2, TIMP1, CCL3, IL7R, TMEM123, TNFRSF9, LYZ, RGS13, TOX
